Source: Rummagene, which extracts columns of genes from supplementary tables. Genes are given as human symbols even where the study used another organism, and not in the table's order.

Genes (5): PRDX2 PRDX3 PRDX4 PRDX5 PRDX6
Column: antioxidants-09-00032.nxml--Gene
Caption: 480 (LC480, Roche Diagnostics) [18]. The forward and reverse primers used are provided in **Table 1**  Primer sets for qPCR analysis of genes in rat gonocytes. The underlined bases correspond to bases added to the gene sequence by the primer design program to generate better-balanced primers18S rRNAStra8Peroxiredoxin 1 (PRDX1)PRDX2PRDX3PRDX4PRDX5PRDX6

Paper: PMC7022870
